Gene lists read by software from the paper's tables and supplementary files (Rummagene). Names were converted to human gene symbols, whatever the organism studied; row order is not kept.

Genes (161): ABITRAM ACAP2 ACBD3 ACLY ADI1 ADK ANAPC1 ANKRD39 ANXA11 AP1S2 ARHGEF6 ATOX1 ATP2C1 ATP5F1B ATP6AP1 ATP6V1F B3GAT3 BCL9L CAND1 CAPZB CDA CHIT1 CHORDC1 CLIP1 CNOT1 CNOT9 COG6 COMMD2 CREG1 CRYAB CTSD CTSV CYB5A DCAF7 DDX27 DHFR2 DLAT DPYD DUS2 EDRF1 EEF1B2 EIF2A EIF2B1 EIF2S1 ELOB ENO1 EPRS1 EXOC2 FAAH2 FAM193A FAM76A FOCAD FUBP3 GAPDHS GET4 GINS1 GINS2 GLRX2 GNPNAT1 GPT GRK3 GSTT1 GTF2F2 HNRNPA2B1 HPCAL1 HPGD HSD17B14 HSPB1 HSPD1 INTS15 LAMTOR3 LCP1 LRBA LSM6 MAPK10 MED15 MESD MISO1 MKI67 MLEC MRPL19 MRPS21 MT-ATP6 MTCH2 MTIF3 NAA50 NAPG NAXD NDUFB8 NOB1 NOC2L NPC2 NUDT19 NUP214 NUP54 OTUD6B PAPSS1 PCK2 PDCD11 PGAM1 PKN2 PLA1A PLIN2 POLDIP3 POLG POLR1H POLR2B PPIP5K2 PPP1R14B PPP4C PRDX5 PRKG1 PRMT3 PSMA1 PSMA5 PSMD14 PSMD2 PTBP1 PUS10 PYM1 QRSL1 RBM15 RCN2 RGN RPL18 RPL8 RPLP1 RPS15A RRAS2 RUVBL1 SCP2 SLIRP SNRPC SNRPD2 SOS1 SPAG7 TAOK1 TARBP1 TDRD9 TFDP1 TMA7 TMED10 TMEM87B TNNT2 TP53RK TPT1 TRAPPC4 TRMT1 TRMT10A TXLNA TXNL1 UQCC1 URM1 UTP14A UTP20 WDR4 WDR48 WIPI2 XDH ZBTB45 ZBTB48
Column: mmc1.xlsx-Feuil1-Unnamed_11

Genes (236): ABCG1 ABCG4 ABCG8 ABHD12 ACOT9 ACTB ACTN2 ADA2 ADD1 AGA ALKBH6 ANXA11 AP1S2 ARFRP1 ARHGAP39 ARHGDIA ASRGL1 ATP6V0D1 ATP6V1E1 ATP6V1F ATP7A B3GAT3 C2CD2 CA3 CADM4 CALML6 CAMK1D CAMSAP1 CASP8 CCDC25 CES2 CHM CIAO2B CLIP1 CLPP COPG1 CORO1C CPVL CREG1 CST1 CTNNB1 CTSD CTSL CTSV CWC22 CYP24A1 CYP2J2 CYP3A4 CYP4B1 DBNL DCTD DDC DEGS2 DENND4C DERL2 DHRSX DLG5 DYM DYNC1LI2 ENDOG EPB41L2 EXOC3 FBXO28 FLNA FOCAD FOS FRRS1 FSCN2 FTH1 FTMT GABARAP GALE GALK2 GALNT1 GAPDH GCK GDI1 GLA GLS GLUD1 GNAL GNPDA2 GOLGA2 GOLGA4 GPCPD1 GPD1 GPR158 GPSM2 GPT GSTT1 GSTT2 GSTT2B GTPBP10 HGH1 HGS HMGCS1 HNF4G HRAS HSD17B12 IDH1 ING4 INPP5F IST1 ITCH ITGA4 ITM2A LACTB2 LIG1 LIPM LMAN1 LPIN3 LTN1 LYNX1 MACO1 MAEA MANBA METTL25 MFSD1 MICAL2 MNAT1 MOSPD2 MOV10 MRM3 MROH1 MRPL9 MYH7 MYO1C NAGK NDRG3 NDUFAF7 NGDN NHERF2 NPC2 NPEPL1 NRBP1 NUAK1 NUP98 OTUD6B PAK1 PARD3 PCK2 PDIA5 PEX19 PHAF1 PHKA2 PI4K2A PIEZO2 PIGO PITRM1 PIWIL3 PLIN2 PLSCR5 PLXDC2 PNPLA7 PPCS PPIL2 PRKACB PRKAG2 PRKAR1A PSAP PSEN2 PSPH QSOX1 RAB14 RAB1A RAB39B RAB7A RANBP9 RASSF9 RLBP1 RMP64 ROCK2 RPL14 RPSA RTEL1 RUSF1 RWDD2A SART3 SCARB1 SCP2 SCRN3 SEPTIN7 SERHL2 SF3B5 SHC1 SLC16A12 SLC22A13 SLC22A23 SLC23A2 SLC25A30 SLC36A1 SLC36A2 SLC36A4 SLC37A2 SLC3A1 SLC46A1 SLC9A6 SMTN SOD1 SPINK1 SQSTM1 SRRT SYAP1 TAGLN TAX1BP3 TBC1D22B TIMM10B TMEM192 TMEM258 TMEM87B TMSB4X TPM1 TRAIP TRAPPC9 TRIP10 TRIP11 TRMT112 TRPM3 TSN TTPAL TUBA3D UBE2L3 UGT1A1 UGT1A3 UGT2B10 UPF2 USO1 UTP20 VPS16 VPS8 WAS WASHC4 WDR3 WDR7 WIPI2 YWHAB
Column: mmc2.xlsx-Feuil1-high-scoring_DIOPT

Genes (44): ABCG1 ACOT9 ADA2 ANXA11 ASRGL1 CALML6 CES2 CREG1 CTSV CYP2J2 CYP3A4 DDC FTH1 FTMT GLUD1 GSTT1 GSTT2B HMGCS1 HNF4G LIPM LYNX1 MFSD1 MOSPD2 MYH7 MYO1C NAGK NPEPL1 PAK1 PCK2 PSAP RLBP1 SCARB1 SCP2 SLC16A12 SLC22A13 SLC22A23 SLC25A30 SLC36A1 SLC36A2 SLC37A2 SPINK1 TMSB4X TRAIP UGT2B10
Column: mmc7.xlsx-Feuil1-Unnamed_17; mmc7.xlsx-Feuil2-high-scoring_DIOPT

Paper: PMC12757477
